Paper: PMC4227790
Source: Rummagene, which extracts columns of genes from supplementary tables. Genes are given as human symbols even where the study used another organism, and not in the table's order.

Column: supp_gku963_nar-01692-a-2014-File009.pdf-2-Abbreviation
Caption: SUPPLEMENTARY DATA
Genes (13): CDC42 GSK3B GABPB1 ADGRG6 PLCH1 NR3C1 SDHAF3 SEMA3C NFIX PLCE1 UBAP2L CMTM8 STK17A
